Paper: PMC2329599
Gene lists read by software from the paper's tables and supplementary files (Rummagene). Names were converted to human gene symbols, whatever the organism studied; row order is not kept.

Column: 1479-5876-6-11.nxml--Gene
Caption: Complete clinical and genetic data were available for 6**2**  Genotype and allele frequencies by race*ADRB1ADRB2ADRB3ADRA1AGNASGNB3
Genes (6): ADRA1A ADRB2 GNAS ADRB1 ADRB3 GNB3
